Paper: PMC13565073
Gene lists read by software from the paper's tables and supplementary files (Rummagene). Names were converted to human gene symbols, whatever the organism studied; row order is not kept.

Column: v1.xml-Table_1-Gene
Genes (8): ADNP, C3, C4A, NRXN1, PTEN, SETDB1, SHANK3, TREM2
